Paper: PMC4603523
Gene lists read by software from the paper's tables and supplementary files (Rummagene). Names were converted to human gene symbols, whatever the organism studied; row order is not kept.

Column: ccrpm-suppl.1-2015-057.nxml--GENE
Caption: the first cited group of genetic disorders that are directly involved in ILD development (**Table 2**)  Summary of genes involved in the etiology of childhood interstitial lung diseaseABCA3SFTPCSFTPBNKX2-1FOXF1CSF2RACSF2RB
Genes (5): ABCA3, FOXF1, NKX2-1, SFTPB, SFTPC
